Paper: PMC7522342
Source: Rummagene, which extracts columns of genes from supplementary tables. Genes are given as human symbols even where the study used another organism, and not in the table's order.

Column: main.nxml--Gene_Symbol
Caption: RYR2 was significantly different between the low and high ICI score groups (chi-square test; **Table 1**)  Association of ICI Scores with Somatic VariantsTP53NSD1CSMD3SYNE1PKHD1L1USH2APIK3CACASP8FLGPCLOAHNAKCOL11A1RYR2MUC16DNAH5DMDTTNXIRP2PAPPA2NOTCH1LRP1BCDKN2AKMT2DFAT1FAM135B
Genes (25): AHNAK, CASP8, CDKN2A, COL11A1, CSMD3, DMD, DNAH5, FAM135B, FAT1, FLG, KMT2D, LRP1B, MUC16, NOTCH1, NSD1, PAPPA2, PCLO, PIK3CA, PKHD1L1, RYR2, SYNE1, TP53, TTN, USH2A, XIRP2

Column: mmc2.xlsx-S2-Table-S2_Differentially_expressed_genes_of_ICI-clusters_in_the_TCGA_cohort
Caption: to quantify the activity or enrichment levels of immune cells in HNSC tumor tissues (**Table S1**)  Document S2. Tables S1–S7
Genes (111): ACSL5, ADAMDEC1, APOL3, AQP9, ATP10B, BATF2, CCL19, CD2, CD247, CD27, CD3D, CD3G, CD8A, CD8B, CD96, CDH2, CIITA, CLCA4, CRNN, CSF2, CTSW, CXCL10, CXCL11, CXCL17, CXCL5, CXCL6, CXCL8, CXCL9, CXCR3, CXCR6, CYP4X1, EOMES, EVA1A, FAM3B, FASLG, FCGBP, FGL2, FPR2, G0S2, GABRP, GAL, GBP1, GBP2, GBP4, GBP5, GNLY, GZMA, GZMB, GZMH, GZMK, HLA-DMA, HLA-DMB, HLA-DPA1, IDO1, IFI44L, IFNG, IKZF3, IL1A, IL1B, IL24, IL6, ITGAL, ITK, KIR2DL4, KLRB1, KLRC2, KRT13, KRT2, KRT24, LAG3, MAB21L4, MAGEA10, MAGEA12, MAGEA6, MAL, MCEMP1, MME, MMP1, MMP10, MMP3, NKG7, PDCD1, PI15, PLAAT4, PPBP, PRF1, PROK2, PTGS2, PTHLH, RTP4, SCG5, SH2D1A, SIRPG, SKAP1, SLAMF6, SLURP1, SPINK7, SUN3, TBC1D10C, TFPI2, THEMIS, TIGIT, TLR3, TMPRSS11B, TRAT1, TREM1, UBASH3A, UBD, WARS1, ZBP1, ZNF683

Column: mmc2.xlsx-S2-Unnamed_8
Caption: to quantify the activity or enrichment levels of immune cells in HNSC tumor tissues (**Table S1**)  Document S2. Tables S1–S7
Genes (695): ABCA6, ABCA8, ABCB1, ABI3BP, ACAP1, ACKR1, ACTA1, ACTC1, ACTN2, ADA2, ADAM28, ADAMDEC1, ADH1B, ADRA2A, AFF3, AIF1, AKNA, ALDH1A1, ALOX5AP, ALPK2, AMPD1, ANGPTL1, ANK2, ANKRD44, AOAH, AOX1, APBB1IP, APOBEC3G, APOC1, APOD, APOE, AQP9, ARHGAP25, ARHGAP4, ARHGAP9, ARHGEF6, ATP8A1, ATP8B4, BANK1, BATF, BATF3, BCL2, BCL2A1, BFSP2, BHLHE22, BICC1, BIN2, BIRC3, BLK, BNC2, BTK, BTLA, C11orf21, C12orf56, C16orf54, C1QA, C1QB, C1QC, C1orf162, C2, C3, C3AR1, C7, CALHM6, CAMK4, CARD11, CASP5, CASQ1, CCL11, CCL13, CCL18, CCL19, CCL2, CCL21, CCL23, CCL3L3, CCL5, CCL7, CCL8, CCN5, CCR1, CCR2, CCR4, CCR5, CCR6, CCR7, CCR8, CCRL2, CD14, CD163, CD163L1, CD180, CD19, CD1C, CD1D, CD2, CD200, CD200R1, CD209, CD22, CD226, CD247, CD27, CD28, CD300A, CD300C, CD300LF, CD33, CD37, CD38, CD3D, CD3E, CD3G, CD4, CD40LG, CD48, CD5, CD52, CD53, CD6, CD69, CD7, CD72, CD79A, CD79B, CD80, CD84, CD86, CD8A, CD8B, CD96, CDO1, CEACAM21, CELF2, CFP, CH25H, CHI3L2, CHIT1, CHRDL1, CHRDL2, CHRNA1, CIITA, CILP, CKM, CLC, CLEC10A, CLEC1A, CLEC2D, CLEC4A, CLEC4C, CLEC4E, CLEC4G, CLIC2, CLIC5, CMKLR1, CMTM7, CNR1, CNRIP1, COL14A1, COL4A4, COL6A6, COLEC12, COMP, CORO1A, CP, CPA3, CPED1, CPNE5, CPVL, CR1, CR2, CSF1R, CSF2RB, CSF3R, CSRP3, CST7, CTLA4, CTSG, CTSS, CWH43, CX3CR1, CXCL10, CXCL11, CXCL12, CXCL13, CXCL9, CXCR3, CXCR4, CXCR5, CXCR6, CXorf65, CYBB, CYFIP2, CYP1B1, CYRIA, CYSLTR1, CYTH4, CYTIP, DAPL1, DCLK1, DENND5B, DERL3, DNASE1L3, DOCK10, DOCK2, DOCK8, DOK2, DOK3, DPEP2, DPT, DSG1, DTHD1, DUSP26, EBF1, EBI3, EDNRB, ELMO1, ENPP2, ENPP4, ENTPD1, EOMES, EPHA3, EPYC, EVI2A, EVI2B, F13A1, F5, FAM107A, FAM107B, FASLG, FBLN5, FBP1, FCER1G, FCER2, FCGR1A, FCGR2B, FCGR3B, FCN1, FCRL2, FCRL3, FCRL4, FCRL5, FCRLA, FDCSP, FERMT3, FGD2, FGF7, FGL2, FGR, FLI1, FLT3, FMO1, FMO2, FMO3, FNDC1, FOLR2, FPR1, FPR2, FPR3, FRZB, FUT7, FXYD6, FYB1, FYN, GAB3, GALNT16, GAPT, GBP4, GBP5, GDF10, GDPD2, GFI1, GFRA1, GFRA2, GIMAP1, GIMAP2, GIMAP4, GIMAP5, GIMAP7, GIMAP8, GJB6, GLIPR2, GLRX, GMFG, GNG2, GNG7, GNGT2, GNLY, GPR15, GPR15LG, GPR18, GPR183, GPR34, GPR65, GPRIN3, GPSM3, GRAP, GRAP2, GSTO2, GYPC, GZMA, GZMB, GZMH, GZMK, GZMM, HAVCR2, HCK, HCLS1, HCST, HGF, HHEX, HK3, HLA-DMA, HLA-DMB, HLA-DOA, HLA-DOB, HLA-DPA1, HLA-DQB1, HLA-DRA, HLA-DRB1, HNMT, HSD11B1, HSH2D, HTRA4, HVCN1, ICAM2, ICAM3, ICOS, IDO1, IFFO1, IFI30, IFNG, IGDCC4, IGF1, IGFLR1, IGLL1, IGSF6, IKZF1, IKZF3, IL10RA, IL12RB1, IL16, IL18R1, IL18RAP, IL20RB, IL21R, IL2RA, IL2RB, IL2RG, IL36G, IL4I1, IL7R, INMT, INPP5D, IPCEF1, IQGAP2, IRAG2, IRF4, IRF8, IRX4, ISG20, ITGA4, ITGAL, ITGAM, ITGB2, ITGB7, ITGBL1, ITK, ITM2A, JAM2, JSRP1, KBTBD8, KCNA5, KCNJ10, KCNK10, KCNN3, KHDC1L, KIF21B, KIT, KLHL41, KLHL6, KLK11, KLRB1, KLRC2, KLRD1, KLRF1, KLRG1, KMO, KRT1, KRT16, LAG3, LAIR1, LAIR2, LAPTM5, LAT, LAT2, LAX1, LCK, LCP1, LCP2, LGALS2, LGALS7B, LGI2, LHX8, LILRA2, LILRA4, LILRA6, LILRB1, LILRB2, LILRB3, LILRB5, LPXN, LRRC25, LRRK2, LST1, LTA, LTB, LTF, LY6D, LY86, LY9, LY96, LYL1, LYVE1, LYZ, MAN1C1, MAP1LC3C, MAP4K1, MCOLN2, MEF2C, MEI1, MEOX1, MEOX2, MERTK, MFAP4, MFNG, MGAT3, MGAT4A, MGP, MILR1, MMRN1, MNDA, MPEG1, MS4A1, MS4A14, MS4A2, MS4A4A, MS4A6A, MS4A7, MYBPC1, MYBPC2, MYBPH, MYH2, MYH7, MYL1, MYL2, MYO1F, MYO1G, MZB1, NAP1L3, NCF1, NCF4, NCKAP1L, NCR3, NIBAN3, NKG7, NLRC3, NLRP3, NR1H3, NRROS, OGN, OLFML1, OLFML2B, OLR1, OMD, P2RX1, P2RX5, P2RY10, P2RY12, P2RY14, P2RY8, PACSIN1, PAG1, PARM1, PARP15, PARVG, PATL2, PCED1B, PDCD1, PDE3B, PDE4B, PDGFRL, PDK4, PDLIM3, PECAM1, PGM5, PI16, PIK3AP1, PIK3CG, PIK3R5, PILRA, PIM2, PKDCC, PLA1A, PLA2G2A, PLA2G2D, PLA2G4F, PLA2G7, PLAC8, PLCB2, PLCL2, PLD4, PLEK, PLXNC1, PNOC, PODN, POU2AF1, POU2F2, PPP1R16B, PRAM1, PRELP, PREX1, PRF1, PRG4, PRKCB, PRUNE2, PSTPIP1, PTCRA, PTGDR, PTGDS, PTGER2, PTGFR, PTGIS, PTPN22, PTPN7, PTPRC, PTPRO, PVRIG, PYGM, PYHIN1, RAB33A, RAB37, RAI2, RARRES1, RARRES2, RASAL3, RASGRP1, RASGRP2, RASGRP3, RASSF2, RASSF4, RCSD1, RGL4, RGS1, RGS13, RGS18, RHOH, RIPOR2, RNASE2, RNASE6, RNF125, RNF128, RNF150, RSPO1, RSPO3, RTN1, RUBCNL, S1PR1, S1PR4, SACK1C, SAMD3, SAMSN1, SASH3, SCIMP, SELE, SELL, SELP, SELPLG, SERPINA1, SFMBT2, SFRP4, SH2D1A, SHISAL2A, SIDT1, SIGLEC10, SIGLEC7, SIGLEC9, SIRPB1, SIRPG, SIT1, SKAP1, SLA, SLA2, SLAIN1, SLAMF1, SLAMF6, SLAMF7, SLAMF8, SLC13A5, SLC16A9, SLC2A1, SLC2A3, SLC46A3, SLC8A1, SLCO2B1, SLCO5A1, SLN, SMPX, SNAI3, SP140, SPATA13, SPIB, SPNS3, SPOCK2, SPRR1B, SRGN, ST6GAL1, ST8SIA4, STAMBPL1, STAP1, STAT4, SUCNR1, SUSD3, SYNDIG1, SYNE1, SYT11, TAGAP, TASL, TBC1D10C, TBX21, TBXAS1, TCL1A, TENT5C, TESC, TFEC, THBS4, THEMIS, TIGIT, TIMD4, TIPE2, TLR1, TLR10, TLR4, TLR7, TLR8, TM6SF1, TMEM119, TMEM156, TMEM163, TMEM176A, TMEM200A, TMEM273, TMEM71, TNFRSF13B, TNFRSF13C, TNFRSF17, TNFRSF1B, TNFRSF9, TNFSF13B, TNFSF4, TNFSF8, TNNC1, TOX, TPK1, TRAF3IP3, TRAT1, TREML2, TRPV2, TXK, TYROBP, UBASH3A, UBD, UCP2, VAV1, VCAM1, VNN2, VPREB3, VSIG4, WAS, WDFY4, WDR72, WIPF1, XIRP1, XIRP2, ZAP70, ZBP1, ZBTB32, ZEB2, ZFP82, ZNF366, ZNF423, ZNF521, ZNF671, ZNF683, ZNF831

Column: mmc2.xlsx-S2-Unnamed_16
Caption: to quantify the activity or enrichment levels of immune cells in HNSC tumor tissues (**Table S1**)  Document S2. Tables S1–S7
Genes (999): ABCA12, ABCA3, ABCA6, ABCA8, ABCA9, ABCB1, ABCB4, ABI3, ABI3BP, ACACB, ACAP1, ACKR1, ACSL5, ACTA1, ACY3, ADA2, ADAM28, ADAMDEC1, ADH1B, ADORA3, ADRA2A, AFF3, AHNAK2, AIF1, AIM2, AKNA, AKR1C3, ALDH1A1, ALOX5AP, AMPD1, ANGPTL1, ANK2, ANKRD44, ANKRD55, ANO1, ANXA2R, AOAH, AOX1, APBB1IP, APCDD1L, APOBEC3D, APOBEC3G, APOC1, APOC2, APOD, APOE, APOL3, APOL4, APOL6, ARC, ARHGAP20, ARHGAP25, ARHGAP30, ARHGAP4, ARHGAP9, ARHGDIB, ARHGEF6, ART3, ARTN, ATOH8, ATP1A2, ATP2A3, ATP2C2, ATP6V0E2, ATP8A1, ATP8B4, B4GALNT4, BANK1, BATF, BATF2, BATF3, BCHE, BCL2, BCL2L14, BFSP2, BHLHE22, BIN2, BIRC3, BLK, BLNK, BST2, BTBD16, BTK, BTLA, BTN3A1, BTN3A2, BTN3A3, BTNL9, C11orf21, C16orf54, C1QA, C1QB, C1QC, C1QTNF12, C1orf162, C1orf54, C2, C3, C3AR1, C7, C7orf57, CA3, CADPS2, CALB1, CALHM6, CAMK4, CAPN6, CARD11, CARD8, CASP5, CASQ1, CBX7, CCDC170, CCDC69, CCL13, CCL18, CCL19, CCL2, CCL21, CCL23, CCL25, CCL5, CCL8, CCN5, CCNA1, CCR1, CCR2, CCR4, CCR5, CCR6, CCR7, CCR8, CCRL2, CD14, CD160, CD163, CD163L1, CD180, CD19, CD1B, CD1C, CD1D, CD1E, CD2, CD200, CD200R1, CD209, CD22, CD226, CD244, CD247, CD27, CD274, CD28, CD300A, CD300C, CD300LF, CD33, CD37, CD38, CD3D, CD3E, CD3G, CD4, CD40LG, CD48, CD5, CD52, CD53, CD6, CD69, CD7, CD72, CD74, CD79A, CD79B, CD80, CD84, CD86, CD8A, CD8B, CD96, CDO1, CEACAM21, CEACAM4, CELF2, CEP85L, CFAP20DC, CFB, CFH, CFP, CH25H, CHI3L2, CHIT1, CHN2, CHP2, CHRDL1, CHRDL2, CHRM3, CIITA, CILP, CLCA2, CLDN10, CLDN11, CLEC10A, CLEC1A, CLEC2D, CLEC4A, CLEC4C, CLEC4E, CLIC2, CLIC5, CLNK, CMKLR1, CMPK2, CMTM7, CNR1, COL4A4, COL4A6, COL6A5, COL6A6, COLEC12, COLQ, COMP, CORO1A, COX6A2, CP, CPA3, CPNE5, CPVL, CR1, CR2, CREG2, CRIP1, CRNN, CSF1R, CSF2, CSF2RB, CSRP3, CST7, CTAG2, CTLA4, CTSG, CTSO, CTSS, CTSV, CTSW, CWH43, CX3CL1, CX3CR1, CXCL10, CXCL11, CXCL12, CXCL13, CXCL5, CXCL6, CXCL8, CXCL9, CXCR3, CXCR4, CXCR5, CXCR6, CXorf65, CYBB, CYFIP2, CYP1B1, CYP27A1, CYP4F11, CYP4V2, CYP4X1, CYRIA, CYSLTR1, CYSLTR2, CYTH4, CYTIP, DAPK1, DDIT4L, DENND5B, DERL3, DHCR7, DKK2, DLX2, DNAJC5B, DNASE1L3, DOCK10, DOCK2, DOCK8, DOK2, DOK3, DPEP2, DPT, DSC1, DSG1, DTHD1, DUSP26, DUSP9, EBI3, ECEL1, EIF4E3, ELMO1, EMB, ENPP2, ENPP4, ENPP6, ENTPD1, EOMES, EPCAM, EPHA3, EPSTI1, EPYC, ERAP2, EREG, ERVMER34-1, ETV7, EVI2A, EVI2B, EVL, EXOC3L4, F13A1, F2RL1, F5, FAIM2, FAM107A, FAM107B, FAM162B, FAM3B, FASLG, FBLN5, FBP1, FCER1G, FCER2, FCGR1A, FCGR2B, FCN1, FCRL2, FCRL3, FCRL4, FCRL5, FCRLA, FDCSP, FERMT3, FGD2, FGD3, FGF7, FGFBP1, FGL2, FGR, FKBP11, FLI1, FLRT3, FLT3, FLT3LG, FMO1, FMO2, FMO3, FNBP1, FOLR2, FOLR3, FOSL1, FOXA2, FPR3, FRZB, FST, FUT7, FXYD6, FYB1, FYN, GAB3, GABRP, GABRR1, GAL, GALM, GALNT16, GAPT, GAST, GATA3, GBP1, GBP2, GBP4, GBP5, GDF10, GDPD2, GFI1, GFRA1, GFRA2, GHRL, GIMAP1, GIMAP2, GIMAP4, GIMAP5, GIMAP7, GIMAP8, GJB2, GJB6, GLCCI1, GLI2, GLIPR2, GLRX, GMFG, GNG2, GNG7, GNGT2, GNLY, GPA33, GPBAR1, GPR141, GPR15, GPR18, GPR183, GPR34, GPR55, GPR65, GPRIN3, GPSM3, GPX2, GRAP, GRAP2, GYPC, GZMA, GZMB, GZMH, GZMK, GZMM, HAMP, HAVCR2, HCK, HCLS1, HCST, HDC, HERC5, HHEX, HILPDA, HK3, HLA-DMA, HLA-DMB, HLA-DOA, HLA-DOB, HLA-DPA1, HLA-DPB1, HLA-DQB1, HLA-DRA, HLA-DRB1, HLA-F, HMGA2, HNMT, HPGD, HSD11B1, HSH2D, HTR2B, HTRA4, HVCN1, ICA1, ICAM2, ICAM3, ICOS, ID2, IDO1, IDO2, IFFO1, IFI30, IFI35, IFI44L, IFIT2, IFIT3, IFNG, IGF1, IGF2BP2, IGF2BP3, IGFL1, IGFLR1, IGLL1, IGSF6, IKZF1, IKZF3, IL10, IL10RA, IL11, IL12RB1, IL15, IL16, IL18BP, IL18R1, IL18RAP, IL1A, IL1B, IL20, IL21R, IL22RA2, IL24, IL2RA, IL2RB, IL2RG, IL32, IL33, IL36G, IL36RN, IL4I1, IL7, INMT, INPP5D, INSL3, IPCEF1, IQGAP2, IRAG2, IRF1, IRF4, IRF8, IRX2, IRX4, ISG20, ITGA4, ITGA8, ITGA9, ITGAL, ITGAM, ITGB2, ITGB7, ITK, ITM2A, JAK2, JAM2, JSRP1, KANK4, KAT2B, KBTBD8, KCNA5, KCNJ10, KCNN3, KEL, KHDC1L, KIF21B, KIR2DL4, KIR3DL2, KIT, KLF2, KLHDC7B, KLHL41, KLHL6, KLK9, KLRB1, KLRC2, KLRC3, KLRD1, KLRF1, KLRG1, KMO, KRT13, KRT17, KRT2, KRT24, KRT75, KRTAP19-1, LAG3, LAIR1, LAIR2, LAMC2, LAP3, LAPTM5, LAT, LAT2, LAX1, LCK, LCP1, LCP2, LGALS2, LGALS9, LGI2, LGI3, LIFR, LILRA2, LILRA4, LILRA6, LILRB1, LILRB2, LILRB3, LILRB5, LMO2, LPXN, LRAT, LRRC2, LRRC25, LRRC8E, LRRK2, LSAMP, LST1, LTA, LTB, LTF, LY75, LY86, LY9, LY96, LYL1, LYZ, MAGEA1, MAGEA10, MAGEA11, MAGEA12, MAGEA4, MAGEA6, MAL, MAN1C1, MAP1LC3C, MAP4K1, MATK, MB, MCOLN2, MEF2C, MEI1, MEOX1, MEOX2, MERTK, MFAP4, MFNG, MGAT3, MGAT4A, MGP, MICAL2, MICB, MILR1, MMP1, MMP10, MMP13, MMP25, MMP3, MMRN1, MNDA, MPEG1, MS4A1, MS4A14, MS4A2, MS4A4A, MS4A6A, MS4A7, MX1, MX2, MYB, MYBPC1, MYBPC2, MYH2, MYH7, MYL1, MYO1F, MYO1G, MYO7A, MYOZ1, MZB1, N4BP2L1, NAIP, NCF1, NCF4, NCKAP1L, NCR3, NDRG1, NEXN, NFAM1, NGB, NIBAN3, NKG7, NLRC3, NLRC4, NLRC5, NMB, NME8, NPW, NR1H3, NR2F1, NR3C2, NRROS, NUP210, ODC1, OGN, OMD, OTOF, P2RX1, P2RX5, P2RX7, P2RY10, P2RY12, P2RY14, P2RY8, PACSIN1, PAK3, PAQR8, PARM1, PARP15, PARVG, PATL2, PCED1B, PDCD1, PDE3B, PDE6B, PDK4, PECAM1, PGM5, PHLDB2, PI16, PIK3AP1, PIK3CG, PIK3R5, PIK3R6, PILRA, PIM2, PIP5K1B, PKD2L1, PKDCC, PKIA, PLA1A, PLA2G2A, PLA2G2D, PLA2G4C, PLA2G7, PLAAT4, PLAC1, PLAC8, PLCB2, PLCL2, PLD4, PLEK, PLEKHB1, PLEKHO1, PLEKHS1, PLXNC1, PNCK, PNOC, PODN, POU2AF1, POU2F2, PPBP, PPM1K, PPM1M, PPP1R16B, PPP2R2C, PPP4R4, PRAM1, PRAME, PRELP, PREX1, PRF1, PRG4, PRKCB, PRKCQ, PSMB10, PSMB9, PSTPIP1, PTCRA, PTGDS, PTGER2, PTGER4, PTGIS, PTGS2, PTHLH, PTPN22, PTPN7, PTPRC, PTPRN2, PTPRO, PVRIG, PYGL, PYGM, PYHIN1, RAB33A, RAB37, RAC2, RAI2, RAMP3, RAP1GAP, RARRES1, RASAL3, RASGRP1, RASGRP2, RASGRP3, RASSF2, RASSF4, RBP5, RCSD1, RENBP, RGL4, RGS1, RGS13, RGS18, RHOH, RIPOR2, RNASE2, RNASE6, RNASE7, RNF125, RNF128, RNF150, RORB, RORC, RSAD2, RSPO1, RSPO3, RTN1, RTP4, RTP5, RUBCNL, RUNX3, S1PR4, SAMD3, SAMD9L, SAMSN1, SARDH, SASH3, SATB1, SCG5, SCIMP, SCUBE2, SEC31B, SELE, SELL, SELP, SELPLG, SEMA4D, SERPINE1, SERPING1, SFMBT2, SFRP4, SH2D1A, SH2D1B, SH2D5, SHANK2, SHE, SHISAL2A, SIDT1, SIGLEC10, SIGLEC7, SIRPB1, SIRPG, SIT1, SKAP1, SLA, SLA2, SLAIN1, SLAMF1, SLAMF6, SLAMF7, SLAMF8, SLAMF9, SLC13A5, SLC15A1, SLC15A3, SLC27A2, SLC2A1, SLC2A5, SLC40A1, SLC5A12, SLC6A12, SLC6A2, SLC7A11, SLC8A1, SLCO2B1, SLCO5A1, SLITRK6, SMAP2, SMPDL3B, SMPX, SMTNL1, SNAI3, SP140, SP5, SPATA13, SPI1, SPIB, SPN, SPNS3, SPOCK2, SPRR1B, SPRR2G, SPRR4, SRGN, SSTR2, SSTR3, ST6GAL1, ST8SIA4, STAB1, STAC3, STAG3, STAMBPL1, STAP1, STAT1, STAT4, STAT5A, STC2, STK31, SUCNR1, SUN3, SUSD3, SV2B, SYNE1, SYNPO2, SYT11, TAGAP, TAGLN3, TAP1, TASL, TBC1D10C, TBX21, TBXAS1, TCAP, TCHH, TCL1A, TCN2, TENT5C, TESC, TFEC, THBS4, THEMIS, TIGIT, TIMD4, TIPE2, TLR1, TLR10, TLR3, TLR4, TLR7, TLR8, TM6SF1, TMEM100, TMEM119, TMEM140, TMEM150B, TMEM156, TMEM163, TMEM176A, TMEM176B, TMEM178B, TMEM200A, TMEM229B, TMEM273, TMEM71, TMPRSS11B, TMPRSS3, TMT1A, TNFRSF13B, TNFRSF13C, TNFRSF14, TNFRSF17, TNFRSF1B, TNFRSF4, TNFRSF9, TNFSF13B, TNFSF14, TNFSF4, TNFSF8, TNNI3, TOGARAM2, TOX, TPK1, TPSAB1, TPSB2, TRAF3IP3, TRAF5, TRANK1, TRAT1, TREM1, TRIM22, TRPV2, TSPAN33, TSPAN8, TTC16, TXK, TXLNB, TXNIP, TYROBP, UBASH3A, UBD, UCP2, UGT1A6, VAV1, VCAM1, VNN2, VPREB3, VSIG4, WARS1, WAS, WDFY4, WDR72, WIPF1, XAF1, XCR1, XIRP1, XIRP2, YPEL1, ZAP70, ZBP1, ZBTB32, ZCCHC18, ZEB2, ZFP82, ZMYND15, ZNF366, ZNF43, ZNF540, ZNF671, ZNF683, ZNF80, ZNF831

Column: mmc2.xlsx-S3-Table-S3_ICI_signature_genes_A_and_B; mmc2.xlsx-S5-Table-S5_The_correlation_of_ICI_signatures_gene_with_PD1_PDL1; mmc2.xlsx-S5-Unnamed_5
Caption: to quantify the activity or enrichment levels of immune cells in HNSC tumor tissues (**Table S1**)  Document S2. Tables S1–S7
Genes (276): ABCA6, ACTA1, ACTC1, ACTN2, ADAM28, AIF1, AMPD1, ANGPTL1, APBB1IP, APOL6, ARHGAP20, ARHGEF6, ARTN, ATP1A2, ATP8A1, BHLHE22, BTK, BTLA, C1orf162, C2, C3AR1, CA3, CASQ1, CCDC69, CCL19, CCR1, CCR2, CCR4, CCR5, CCR8, CCRL2, CD163, CD180, CD2, CD226, CD27, CD28, CD300C, CD300LF, CD3E, CD3G, CD40LG, CD48, CD5, CD79A, CD80, CD84, CD86, CD8A, CD96, CELF2, CHN2, CHRNA1, CILP, CKM, CLDN10, CLEC4A, CLIC5, CLNK, CMKLR1, COL4A6, COX6A2, CPVL, CR1, CSF1R, CSRP3, CX3CR1, CXCL17, CXCR3, CYBB, CYP4X1, CYSLTR1, CYSLTR2, DDIT4L, DOCK2, DUSP26, ELMO1, ENPP2, ENPP4, ENTPD1, EVI2B, F13A1, F2RL1, FAM3B, FCER1G, FCGR1A, FCRL2, FCRL3, FCRL5, FDCSP, FGL2, FLI1, FLT3, FPR1, FPR3, FRZB, FYB1, FYN, GDPD2, GIMAP1, GIMAP4, GIMAP5, GIMAP7, GIMAP8, GPBAR1, GPR18, GPR34, GPRIN3, GRAP2, GYPC, GZMK, HK3, HNMT, HVCN1, ICA1, ICAM3, IGLL1, IKZF1, IKZF3, IL10RA, IL16, IL21R, IL2RA, IRAG2, IRF8, ITGA9, ITGAL, ITK, ITM2A, KCNA5, KEL, KLHL41, KLRD1, LAIR1, LAPTM5, LAX1, LILRB1, LILRB2, LRRC2, LRRC25, LTA, LY9, MAN1C1, MAP4K1, MB, MEF2C, MEI1, MEOX2, MGAT3, MILR1, MMP3, MNDA, MPEG1, MS4A4A, MS4A6A, MS4A7, MYB, MYBPC1, MYBPC2, MYBPH, MYH2, MYH7, MYL1, MYL2, MYOZ1, NAIP, NCKAP1L, NEXN, NFAM1, NLRC4, NR3C2, NUP210, OLFML2B, P2RY10, P2RY8, PACSIN1, PDLIM3, PECAM1, PGM5, PIK3CG, PIM2, PKIA, PLA1A, PLA2G2D, PLA2G7, PLAC8, PLCL2, PLD4, PLEKHS1, PLXNC1, PNCK, POU2AF1, PPP1R16B, PRELP, PRUNE2, PTHLH, PTPRC, PTPRO, PYGL, PYGM, RAMP3, RASGRP3, RASSF2, RASSF4, RCSD1, RGS18, RIPOR2, RNASE2, RNF150, RUBCNL, SASH3, SCIMP, SELP, SH2D1A, SHE, SIGLEC10, SIGLEC7, SIGLEC9, SLA, SLA2, SLAMF1, SLAMF6, SLAMF8, SLC46A3, SLC8A1, SLCO2B1, SLCO5A1, SLN, SMPDL3B, SMPX, SPI1, SPN, SPOCK2, SPRR2G, SRGN, STAB1, STAC3, STAG3, SUCNR1, SV2B, SYNE1, SYNPO2, SYT11, TAGAP, TASL, TBXAS1, TCAP, TENT5C, TFEC, THBS4, THEMIS, TIGIT, TLR4, TLR7, TLR8, TM6SF1, TMEM176A, TMEM176B, TMEM273, TNFRSF13C, TNFRSF17, TNFSF13B, TNNC1, TOX, TRAT1, TXLNB, TYROBP, UBASH3A, VCAM1, VPREB3, WDFY4, WIPF1, XIRP1, XIRP2, YPEL1, ZNF831
